Paper: PMC8105367
Source: Rummagene, which extracts columns of genes from supplementary tables. Genes are given as human symbols even where the study used another organism, and not in the table's order.

Column: 41698_2021_175_MOESM5_ESM.xlsx-64_CandidateGenes-B_cell_receptor_signaling_pathway
Caption: Among genes in the four pathways, we identified 6**4**  Supplementary Data 4
Genes (15): BLNK GSK3B MALT1 PRKCB MAPK1 NFATC2 CHUK PLCG2 CR2 PIK3AP1 PPP3CB SOS1 KRAS SOS2 PIK3CB

Column: 41698_2021_175_MOESM5_ESM.xlsx-64_CandidateGenes-T_cell_receptor_signaling_pathway
Caption: Among genes in the four pathways, we identified 6**4**  Supplementary Data 4
Genes (24): MALT1 CHUK PRKCQ PPP3CB ICOS KRAS TNF IL10 PTPRC CD28 NFATC2 PAK3 RASGRP1 SOS1 GSK3B CD40LG SOS2 PDPK1 PAK2 PIK3CB RHOA MAPK9 NCK1 MAPK1

Column: 41698_2021_175_MOESM5_ESM.xlsx-64_CandidateGenes-C_type_lectin_receptor_signaling_pathway
Caption: Among genes in the four pathways, we identified 6**4**  Supplementary Data 4
Genes (26): IL1B PLCG2 IL12B MAPK8 NLRP3 NFATC2 PIK3CB CLEC4D CLEC6A RHOA MAPK9 TNF ITPR1 IL6 MAPK1 IL10 KRAS PPP3CB EGR2 ARHGEF12 BCL3 CHUK CYLD MALT1 CD209 ITPR2

Column: 41698_2021_175_MOESM5_ESM.xlsx-64_CandidateGenes-Phosphatidylinositol_signaling_system
Caption: Among genes in the four pathways, we identified 6**4**  Supplementary Data 4
Genes (26): PIP5K1B PPIP5K2 PI4K2A MTMR8 PIP4K2B MTMR6 MTM1 PLCG2 PI4K2B ITPR1 PRKCB INPP1 IPMK INPP5F PRKCA SACM1L SYNJ1 PI4KA DGKE DGKH BPNT2 PIK3C2A PIKFYVE ITPR2 PIK3CB MTMR1

Column: 41698_2021_175_MOESM5_ESM.xlsx-Top_40_CandidateGenes-ICOS
Caption: Among genes in the four pathways, we identified 6**4**  Supplementary Data 4
Genes (39): RASGRP1 MTMR1 CD209 MTM1 CYLD IPMK IL10 ITPR2 CD40LG MAPK9 CD28 PIK3C2A PIP5K1B PLCG2 PRKCQ IL6 ARHGEF12 PRKCA SYNJ1 INPP1 GSK3B ITPR1 EGR2 PPIP5K2 PRKCB IL1B MALT1 INPP5F NFATC2 CLEC4D SOS1 PDPK1 PPP3CB PTPRC BCL3 CR2 PI4K2A PI4K2B NCK1

Column: 41698_2021_175_MOESM7_ESM.xlsx-all_122SNPs-gene
Caption: significantly linked to the survival of immunotherapy-treated patients (Supplementary Fig. 5a and Supplementary Data **6**)  Supplementary Data 6
Genes (30): SYNJ1 PPP3CB MAPK9 PRKCB PI4KA MTMR6 ITPR2 IL12B CR2 PRKCQ NFATC2 NLRP3 PRKCA ITPR1 PIK3AP1 PIKFYVE GSK3B PI4K2A IL10 MTMR1 TNF PI4K2B PLCG2 PAK2 DGKH PPIP5K2 CHUK INPP5F ARHGEF12 KRAS
